Paper: PMC9804983
Source: Rummagene, which extracts columns of genes from supplementary tables. Genes are given as human symbols even where the study used another organism, and not in the table's order.

Column: JAT-42-2005.nxml--Gene
Caption: After 7, **1**  Table of primersALPCOL1A1IGF‐1LGR5OPGOsteocalcinp85aPPIARANKLRUNX2SGK1YwHAZ
Genes (7): COL1A1, LGR5, PPIA, RUNX2, SGK1, TNFRSF11B, TNFSF11
